Paper: PMC9729268
Source: Rummagene, which extracts columns of genes from supplementary tables. Genes are given as human symbols even where the study used another organism, and not in the table's order.

Column: Table_1.DOCX-0-Gene
Caption: NEU3, NEU4, SGPL1, SPHK1, SPHK2, ST6GALNAC4, ST8SIA2, and ST8SIA4 (GeneGlobe IDs are provided in **Supplementary Table 1**)  Click here for additional data file
Genes (17): B3GALT2 B4GALNT1 B4GALT1 B4GALT5 GAPDH GBA1 GLB1 NCAM1 NEU1 NEU3 NEU4 SGPL1 SPHK1 SPHK2 ST6GALNAC4 ST8SIA2 ST8SIA4
